Paper: PMC8327319
Gene lists read by software from the paper's tables and supplementary files (Rummagene). Names were converted to human gene symbols, whatever the organism studied; row order is not kept.

Column: jmedgenet-2020-107095supp004.xlsx-Supplementary_Table_1-Unnamed_1
Genes (15): CTCF MAU2 NIPBL PDS5A PDS5B RAD21 RAD21L1 REC8 SMC1A SMC1B SMC3 STAG1 STAG2 STAG3 WAPL

Column: jmedgenet-2020-107095supp004.xlsx-Supplementary_Table_1-Unnamed_3; jmedgenet-2020-107095supp005.xlsx-Supplementary_Table_2-Unnamed_1
Genes (14): CTCF MAU2 NIPBL PDS5A PDS5B RAD21 RAD21L1 REC8 SMC1A SMC1B SMC3 STAG1 STAG3 WAPL

Column: jmedgenet-2020-107095supp004.xlsx-Supplementary_Table_2-Unnamed_2; jmedgenet-2020-107095supp005.xlsx-Supplementary_Table_2-Unnamed_3
Genes (125): AACS AAK1 AARD ABCC11 AP4M1 ATF6 ATP13A1 BIRC3 BIRC6 BMP2 CAST CDC42BPA CEP112 CILP2 CSNK1A1 CTNNB1 CTRL CUL2 CYBRD1 DHRS1 DNAH1 DPEP3 DUS2 ELAC2 ENKD1 FAM131A GAL3ST4 GATAD2A GFOD2 GMIP GPC2 GRID1 HAPLN4 HECTD1 HMBOX1 HSD17B10 IFIT3 IGFL2 IL20RB ITPR2 KY LAMTOR4 LCAT LDB3 LPAR2 MAU2 METTL15 MPV17 MRAS MTX2 N4BP2 N4BP2L2 NACA NCK1 NDRG3 NDUFA13 NHS OPN4 PARD6A PARPBP PBX1 PCCB PDS5A PDS5B PILRA PILRB PKP4 PPFIBP1 PPM1M PPP2R3A PRMT7 PSMB10 PVRIG QRICH1 RAD21 RAD21L1 RAMP1 RBFOX2 REC8 RER1 RGS5 RIBC2 RIMS4 RNF4 RPL9 SCLY SEC24C SIRAL2 SLC12A4 SLC13A3 SLC35G2 SLC6A11 SLX4IP SMC1A SMC1B SND1 SNPH STAG1 STAG3 SUGP1 TAF6 TCF7L1 THSD7B TM6SF2 TMEM108 TRANK1 TRAPPC14 TSC22D4 TSNAXIP1 TSSK6 UBE2F UBE2K UBE4B UBR5 UPK3A WAPL YAP1 YJEFN3 ZCWPW1 ZFPM2 ZNF155 ZNF236 ZNF324 ZNF93 ZSCAN21

Column: jmedgenet-2020-107095supp004.xlsx-Supplementary_Table_3-Unnamed_2
Genes (206): AARD ABCC11 ABTB3 ACAD10 ACAP2 ADAM22 AGFG2 ALG8 ALMS1 AMPH ANKH ANKRD23 AP4M1 ARID4A ARMCX5-GPRASP2 ATF6 ATG10 ATOSA ATP13A1 ATP6V0D1 AZGP1 B3GALNT2 C16orf86 CA3 CACNA1C CACNG7 CCNG2 CDC42BPA CDC42BPB CDH13 CEP128 CHMP4A CILP2 CNPY4 CTCF CTRL CUL3 CYP3A5 DCHS2 DIS3L2 DNAH9 DUS2 EDC4 ELMO3 EMC9 EPHA4 EPHA6 EPS8 ESYT3 FAM149A FARP1 FGF13 FTO GABRA6 GAL3ST4 GATAD2A GDNF GDPD5 GFOD2 GIGYF1 GJC3 GMIP GPC2 GPC6 GRID1 HAPLN4 HDAC2 HHAT HSD17B10 IFFO1 IL20RB IPO4 IQCH IQSEC2 ITGAE KCNT2 KCTD19 KIF1A KIF6 KLC1 KLF13 LAMTOR4 LCAT LDB3 LONRF1 LPAR2 LRCH4 LRP12 LRRC36 LRRK1 LTB4R MAGI1 MAU2 MBLAC1 MCM7 MEPCE MIPOL1 MPHOSPH9 MPV17 MYH10 N4BP2 N4BP2L2 NCK1 NDUFA13 NFATC3 NFATC4 NFIA NLK NUDCD3 NYAP1 OPN4 OR2AE1 PAPOLA PAPPA2 PBX1 PCCB PCK2 PDS5A PDS5B PDXDC1 PHF14 PILRA PILRB PLA2G15 PPM1M PPP2R1A PRIM2 PRMT7 PRSS3 PSEN1 PVRIG R3HDM2 RAD21 RAD21L1 RALY RANBP10 RBCK1 RBM18 RBM20 REC8 RFX1 RHEB RIBC2 RNF31 RPGRIP1 RPL9 SAP25 SIRAL2 SLC12A4 SLC1A1 SLC1A3 SLC22A15 SLC25A14 SLC27A5 SLC35G2 SLC7A6 SLCO5A1 SMC1A SMC1B SMC3 SMIM14 SMPD3 SNCG SNPH SPACDR STAG1 STAG2 STAG3 SUGP1 TAF6 TAS2R13 TBC1D9B TCF7L1 TENM1 TGM1 THSD4 TM6SF2 TMEM87B TNFRSF11A TRAPPC14 TRIM4 TRIOBP TSC22D4 TSNAXIP1 TSSK6 UBE2K UFSP1 UGGT2 UHRF2 UNC13B UPK3A UQCC1 VCL VIRMA WAPL WDR70 XIAP XXYLT1 YJEFN3 ZBTB10 ZCWPW1 ZKSCAN1 ZNF135 ZNF3 ZNF333 ZSCAN21

Column: jmedgenet-2020-107095supp004.xlsx-Supplementary_Table_8a-Supplementary_Table_8a_Gene_list_for_Meiosis-specific_cohesin_genes_RAD21L1_REC8_SMC1B_STAG3
Genes (97): AACS AAK1 ACAD10 ADAM22 AGFG2 ALG8 ANKH ANKRD23 AP4M1 ARID4A ARMCX5-GPRASP2 AZGP1 CCNG2 CDC42BPA CDC42BPB CDH13 CEP128 CHMP4A CNPY4 CSNK1A1 CUL3 CYP3A5 DHRS1 DIS3L2 EMC9 EPHA6 EPS8 FTO GAL3ST4 GIGYF1 GJC3 GPC2 HHAT IFFO1 IPO4 IQCH ITGAE KCNT2 KIF6 KLF13 LAMTOR4 LRCH4 LTB4R MBLAC1 MCM7 MEPCE MPHOSPH9 MYH10 NFATC4 NFIA NUDCD3 NYAP1 OR2AE1 PAPOLA PARPBP PBX1 PCK2 PDXDC1 PHF14 PILRA PILRB PVRIG RAD21L1 REC8 RFX1 RHEB RIBC2 RNF31 RPGRIP1 SAP25 SCLY SIRAL2 SLC1A1 SLC22A15 SLC25A14 SMC1B SNPH SPACDR STAG3 TAF6 TCF7L1 TGM1 TMEM87B TRANK1 TRAPPC14 TRIM4 TSC22D4 UBE4B UFSP1 UNC13B UPK3A XXYLT1 ZCWPW1 ZKSCAN1 ZNF3 ZNF93 ZSCAN21

Column: jmedgenet-2020-107095supp004.xlsx-Supplementary_Table_9-Supplementary_Table_9_Loss-of-function_intolerance_of_variant-attriubted_genes
Genes (266): AACS AAK1 AARD ABCC11 ABTB3 ACAD10 ACAP2 ADAM22 AGFG2 ALG8 ALMS1 AMPH ANKH ANKRD23 AP4M1 ARID4A ARMCX5-GPRASP2 ATF6 ATG10 ATOSA ATP13A1 ATP6V0D1 AZGP1 B3GALNT2 BIRC3 BIRC6 BMP2 C16orf86 CA3 CACNA1C CACNG7 CAST CCNG2 CDC42BPA CDC42BPB CDH13 CEP112 CEP128 CHMP4A CILP2 CNPY4 CSNK1A1 CTCF CTNNB1 CTRL CUL2 CUL3 CYBRD1 CYP3A5 DCHS2 DHRS1 DIS3L2 DNAH1 DNAH9 DPEP3 DUS2 EDC4 ELAC2 ELMO3 EMC9 ENKD1 EPHA4 EPHA6 EPS8 ESYT3 FAM131A FAM149A FARP1 FGF13 FTO GABRA6 GAL3ST4 GATAD2A GDNF GDPD5 GFOD2 GIGYF1 GJC3 GMIP GPC2 GPC6 GRID1 HAPLN4 HDAC2 HECTD1 HHAT HMBOX1 HSD17B10 IFFO1 IFIT3 IGFL2 IL20RB IPO4 IQCH IQSEC2 ITGAE ITPR2 KCNT2 KCTD19 KIF1A KIF6 KLC1 KLF13 KY LAMTOR4 LCAT LDB3 LONRF1 LPAR2 LRCH4 LRP12 LRRC36 LRRK1 LTB4R MAGI1 MAU2 MBLAC1 MCM7 MEPCE METTL15 MIPOL1 MPHOSPH9 MPV17 MRAS MTX2 MYH10 N4BP2 N4BP2L2 NACA NCK1 NDRG3 NDUFA13 NFATC3 NFATC4 NFIA NHS NLK NUDCD3 NYAP1 OPN4 OR2AE1 PAPOLA PAPPA2 PARD6A PARPBP PBX1 PCCB PCK2 PDS5A PDS5B PDXDC1 PHF14 PILRA PILRB PKP4 PLA2G15 PPFIBP1 PPM1M PPP2R1A PPP2R3A PRIM2 PRMT7 PRSS3 PSEN1 PSMB10 PVRIG QRICH1 R3HDM2 RAD21 RAD21L1 RALY RAMP1 RANBP10 RBCK1 RBFOX2 RBM18 RBM20 REC8 RER1 RFX1 RGS5 RHEB RIBC2 RIMS4 RNF31 RNF4 RPGRIP1 RPL9 SAP25 SCLY SEC24C SIRAL2 SLC12A4 SLC13A3 SLC1A1 SLC1A3 SLC22A15 SLC25A14 SLC27A5 SLC35G2 SLC6A11 SLC7A6 SLCO5A1 SLX4IP SMC1A SMC1B SMC3 SMIM14 SMPD3 SNCG SND1 SNPH SPACDR STAG1 STAG2 STAG3 SUGP1 TAF6 TAS2R13 TBC1D9B TCF7L1 TENM1 TGM1 THSD4 THSD7B TM6SF2 TMEM108 TMEM87B TNFRSF11A TRANK1 TRAPPC14 TRIM4 TRIOBP TSC22D4 TSNAXIP1 TSSK6 UBE2F UBE2K UBE4B UBR5 UFSP1 UGGT2 UHRF2 UNC13B UPK3A UQCC1 VCL VIRMA WAPL WDR70 XIAP XXYLT1 YAP1 YJEFN3 ZBTB10 ZCWPW1 ZFPM2 ZKSCAN1 ZNF135 ZNF155 ZNF236 ZNF3 ZNF324 ZNF333 ZNF93 ZSCAN21

Column: jmedgenet-2020-107095supp004.xlsx-Supplementary_Table_10-Supplementary_Table_10_Highlights_of_genes_identified_within_the_Ubiquitin_mediated_KEGG_pathway
Genes (11): BIRC3 BIRC6 CUL2 CUL3 RBCK1 RNF31 UBE2F UBE2K UBE4B UBR5 XIAP

Column: jmedgenet-2020-107095supp004.xlsx-Supplementary_Table_10-Unnamed_2
Genes (9): MAU2 PDS5A REC8 SMC1A SMC1B SMC3 STAG1 STAG2 STAG3

Column: jmedgenet-2020-107095supp004.xlsx-Supplementary_Table_11-Supplementary_Table_11_Drug-gene_interactions_with_eQTL-attributed_and_GWAS-attributed_eQTL_genes_DGIDB_v_3_0
Genes (47): ALMS1 AZGP1 BIRC3 CA3 CACNA1C CACNG7 CAST CDC42BPB CSNK1A1 CTNNB1 CYP3A5 EPHA4 EPHA6 GABRA6 GDNF GRID1 HAPLN4 HDAC2 HSD17B10 IPO4 ITPR2 KCNT2 KIF1A KLC1 LCAT LPAR2 LTB4R NDUFA13 PAPOLA PCCB PDXDC1 PRSS3 PSEN1 PSMB10 RAMP1 RHEB SCLY SLC12A4 SLC13A3 SLC1A1 SLC1A3 SLC6A11 SMPD3 STAG2 STAG3 TNFRSF11A XIAP
